Gene lists read by software from the paper's tables and supplementary files (Rummagene). Names were converted to human gene symbols, whatever the organism studied; row order is not kept.

Genes (23): ATP6V1G1, CA12, COL4A3, COL8A1, COL8A2, DNAJC6, ENO1, ERG, FGF10, FGF7, IGFBP2, ITGBL1, LMX1B, MSMP, PITX2, POU6F2, PTGDS, SHC4, SLC4A11, SLC4A4, TFAP2B, TSPAN6, ZFHX4
Column: main.nxml--Gene_symbol
Caption: loci were specifically expressed in both CE tissues and cultured CECs (Fig. 2a and **Table 1**)  List of 45 CEC-specific promoters at 28 gene lociATP6V1G1C4orf49 (MGARP)CA12COL4A3COL8A1COL8A2DNAJC6ENO1ENO1P1ENST00000354541ENST00000357401ERGFGF10FGF7IGFBP2ITGBL1LMX1BMIR184MSMPPITX2POU6F2PTGDSSHC4SLC4A11SLC4A4TFAP2BTSPAN6ZFHX4

Paper: PMC5704063
